Paper: PMC3376971
Source: Rummagene, which extracts columns of genes from supplementary tables. Genes are given as human symbols even where the study used another organism, and not in the table's order.

Column: onci-1-18-s01.pdf-0-Symbol
Caption: the HG3 line vs. two LCLs derived from normal B cells, IARC-171 and LCL-3M (**Table S1A**)
Genes (12): DDAH1, CD5, WHRN, INPP5F, CMTM7, BCL2, LILRA4, GRIN2A, AEBP1, APP, LHX2, PECAM1

Column: onci-1-18-s01.pdf-1-CD14
Caption: the HG3 line vs. two LCLs derived from normal B cells, IARC-171 and LCL-3M (**Table S1A**)
Genes (10): LILRA2, AKR1C3, ST3GAL5, RAB38, RIMS2, DNAAF9, GHR, GPM6A, SLC25A37, ENPP2

Column: onci-1-18-s01.pdf-2-Symbol
Caption: the HG3 line vs. two LCLs derived from normal B cells, IARC-171 and LCL-3M (**Table S1A**)
Genes (14): FCRLA, ODR4, CACNA1E, TCL1A, GBP1, PARD3, CYP1B1, HMOX1, EPB41L2, CSF2RB, SOX4, FEZ1, CLEC2D, CLEC2B

Column: onci-1-18-s01.pdf-3-hypothetical_protein_LOC100127983
Caption: the HG3 line vs. two LCLs derived from normal B cells, IARC-171 and LCL-3M (**Table S1A**)
Genes (7): IL32, PREX1, SMAD1, RASGRP3, LTA, S1PR1, JCHAIN
